Gene lists read by software from the paper's tables and supplementary files (Rummagene). Names were converted to human gene symbols, whatever the organism studied; row order is not kept.

Genes (14): BCL2L11, CACUL1, CCNG1, CDCA4, CDKN2B, FOXP3, GAPDH, GATA3, IL10, IL17A, IL4, IL6, SOCS1, TBX21
Column: fimmu-10-01921.nxml--Gene
Caption: was expressed relative to GAPDH. The primers used in the study are highlighted in **Table 3**  mRNA quantitative RT-PCR primer sequencesIL-10TGF-βIL-4GATA3IL-17AIFN-γT-betIL-6TNF-αFOXP3SOCS1BCL2L11CCNG1CDKN2BCACUL1CDCA4GAPDH

Paper: PMC6712515
